Paper: PMC4649363
Gene lists read by software from the paper's tables and supplementary files (Rummagene). Names were converted to human gene symbols, whatever the organism studied; row order is not kept.

Column: srep16709.nxml--Unnamed_0
Caption: site were hypomethylated more than 10% after DAC treatment as compared with the control (**Table 1**)  Thirteen genes whose expression was up-regulated and whose promoter region was demethylated after DAC treatment(DAC/control)CH25HCGAANGPT2AQP1CD36S100A16F2RL2ADD2APOC1MS4A3BHLHE22ALBABCC3
Genes (13): CGA, ALB, ANGPT2, BHLHE22, AQP1, MS4A3, CH25H, ABCC3, S100A16, CD36, F2RL2, APOC1, ADD2
